Gene lists read by software from the paper's tables and supplementary files (Rummagene). Names were converted to human gene symbols, whatever the organism studied; row order is not kept.

Genes (7): CDH13, CPNE3, CTBP2, HNF1B, IL16, JAZF1, MSMB
Column: v1.xml-Table_2-Gene; v1.xml-Table_3-Gene

Paper: PMC3059497
